Gene lists read by software from the paper's tables and supplementary files (Rummagene). Names were converted to human gene symbols, whatever the organism studied; row order is not kept.

Genes (10): F3, F7, F2, F11, F5, F10, F12, F8, ATP5PF, F9
Column: ijms-18-01641.nxml--Unnamed_0
Caption: Mean Dissolution Time MDT value (70.89 at pH 1.2 and 98.60 at pH 7.4, **Table 3**)  n, t20%, t50%, t90%, MDT and Dissolution Efficiency % (D.E. %) values for all formulations, at pH 1.2 and 7.4nF1F2F3F4F5F6F7F8F9F10F11F12F13F14

Paper: PMC5578031
